Paper: PMC7901981
Gene lists read by software from the paper's tables and supplementary files (Rummagene). Names were converted to human gene symbols, whatever the organism studied; row order is not kept.

Column: Table_1.DOCX-4-geneName
Caption: data in triplicate. The primer sequences of circPDHX, miR-378a-3p, and IGF1R were indicated in **Supplementary Table 1**  Click here for additional data file
Genes (59): ADAR, AMMECR1L, ARID5B, BSG, CAPRIN2, CBLL1, CDC23, DAZAP2, EPHA7, FOXK2, GOLIM4, GPR180, HMGA2, HOXB3, IGF1R, INSIG1, IRF2BP2, ITPRID2, JPT1, KANSL1, KLF13, KLHL15, KPNA2, LDLR, LIX1L, LRRC59, MCL1, MLEC, NHSL3, NUSAP1, OAZ1, ORAI1, PAWR, PCGF3, PCNP, PEF1, PPP1R11, PRICKLE1, PRR14L, PTGFRN, PUS7L, RAB21, RAB2B, RAB5B, RDX, REST, RREB1, RRP1B, SEC23IP, SOBP, SURF6, TGFBR1, TM9SF2, UBAP2L, WTAP, ZBTB18, ZCCHC3, ZNF512B, ZNF664
